Source: Rummagene, which extracts columns of genes from supplementary tables. Genes are given as human symbols even where the study used another organism, and not in the table's order.

Genes (9): CBLB, CCDC172, EFNB2, GABRG2, LRMDA, NUTM2A, SLC14A2, THNSL2, ZNF730
Column: pgen.1009159.s008.docx-0-Gene
Caption: website (https://crispr.bme.gatech.edu/), we identified the 10 most likely off-target sites for gGFRA1-5 and gGFRA1-6 (**S3**)  gRNA5 sequence predicted off-target sites.(DOCX)  Click here for additional data file

Paper: PMC7682896
